Paper: PMC8172804
Source: Rummagene, which extracts columns of genes from supplementary tables. Genes are given as human symbols even where the study used another organism, and not in the table's order.

Column: fonc-11-658547.nxml--Description
Caption: cell markers (24, 25) and adjusted the results with tumor purity. As shown in **Table 2**  Correlation analysis between ITGA3 and gene markers of immune cells in BRCA by TIMERcorCD8+ T cellCD8BT cellCD3ECD2B cellCD79AMonocyteCSF1RTAMCD68IL10M1 MacrophageIRF5PTGS2M2 MacrophageVSIG4MS4A4ANeutrophilsITGAMCCR7Natural killer cellKIR2DL3KIR2DL4KIR3DL1KIR3DL2KIR3DL3KIR2DS4Dendritic cellHLA-DQB1HLA-DRAHLA-DPA1CD1CNRP1ITGAXTh1STAT4STAT1IFNGTNFTh2STAT6STAT5AIL13TfhIL21Th17IL17ATregCCR8STAT5BTGFB1T cell exhaustionCTLA4LAG3HAVCR2GZMB
Genes (42): CCR7 CCR8 CD1C CD2 CD3E CD68 CD79A CD8B CSF1R CTLA4 GZMB HAVCR2 HLA-DPA1 HLA-DQB1 HLA-DRA IFNG IL10 IL13 IL17A IL21 IRF5 ITGAM ITGAX KIR2DL3 KIR2DL4 KIR2DS4 KIR3DL1 KIR3DL2 KIR3DL3 LAG3 MS4A4A NRP1 PTGS2 STAT1 STAT4 STAT5A STAT5B STAT6 STIM1 TGFB1 TNF VSIG4
